Paper: PMC9813207
Gene lists read by software from the paper's tables and supplementary files (Rummagene). Names were converted to human gene symbols, whatever the organism studied; row order is not kept.

Column: 10120_2022_1342_MOESM1_ESM.docx-0-Gene
Caption: Supplementary file1 (DOCX 6224 KB)
Genes (7): NOX4 NOX1 NOX5 NOX3 CYBB DUOX2 DUOX1
